Paper: PMC7679342
Source: Rummagene, which extracts columns of genes from supplementary tables. Genes are given as human symbols even where the study used another organism, and not in the table's order.

Column: 11325_2020_Article_2029.nxml--Unnamed_0
Caption: Expression of TLR**2**  Immunohistochemistry of Toll-like receptors (TLR), receptor for advanced glycation end products (RAGE), high-mobility group box 1 protein (HMGB1), and nuclear factor-κB (NF-κB)TLR2TLR4TLR7TLR9RAGEHMGB1NF-κB
Genes (5): TLR9, TLR4, TLR7, HMGB1, TLR2
